Source: Rummagene, which extracts columns of genes from supplementary tables. Genes are given as human symbols even where the study used another organism, and not in the table's order.

Genes (971): MME, CPA5, VAV3, ST7L, MUC7, RHBG, H3C8, NOSTRIN, TMEM158, SKP2, ZNF714, ABCA3, GAS2L2, OR11H6, SLITRK6, CDCA5, CDO1, PRB1, SLC22A6, DYNLT4, HOXD11, DLG2, ROPN1B, GAL, MAPK12, PTH1R, COBL, MCF2L2, GSTA2, MRPL4, SYT8, AFMID, PHYHD1, MRGPRX2, MFSD6L, CYP2F1, PPP1R1B, SLC47A2, ACBD7, HNF4G, BHMT2, TMPRSS5, DENND1A, TSNAXIP1, SPOCK3, SCHIP1, MRPL47, CAPSL, FAM174B, P2RX5, KRTDAP, SOX5, MMP10, OGN, MLC1, GRIK1, IGSF21, STATH, VWC2L, APOC4, OSR1, TMEM125, MLPH, CRTAC1, DRD2, MCM2, VSIG2, KCNJ18, SERF1B, TMEM178A, DMD, RBM20, RELN, ETV5, KNL1, C11orf97, H2BC14, LDOC1, MYBPC1, CELSR3, CLCNKA, MAP6, GRXCR1, KRT7, GP2, CKAP2L, ADAM23, RAET1E, DAW1, TCN1, HOMER3, SPAG6, MSLN, POMC, NKX2-1, TDO2, CTHRC1, TRHDE, DYNC1I1, B4GALNT1, SPOCD1, CFAP157, TTYH1, WFDC6, FOXM1, GPD1, RNASE8, PRB4, KLK5, PDIA3, STAB2, TRIML2, POTEF, HOMER1, RGS22, FDCSP, COL17A1, COL11A2, ABCC5, SYT12, CCDC39, GNG7, AKR1C2, PDK4, TF, ACACB, ACOX2, CD226, DRC1, RLN2, RAB17, ZNF582, DNAAF5, GIMD1, CABCOCO1, CDC14A, ASPHD1, KRT74, AGBL2, TUBG1, RNF183, ST6GAL1, FBXO24, GJC1, STXBP6, MEST, ARSH, HSPB8, FGB, S100A13, GPT, ENPP4, FXR1, GFRA3, ANGPTL7, GABRR1, PLA2G7, CYP4F11, ATP2A3, CCL23, CFAP300, BCAS1, TC2N, CSN2, GAPT, NXPE2, CP, CNDP1, TCEAL6, MKRN3, DNALI1, DYDC1, GHRL, SPATA18, BPIFA3, AMBN, NLGN3, MAPT, LCK, CYP26A1, SLC22A13, GCOM1, GRAP2, TTBK1, CHD3, SLC14A2, TSPAN8, PRRT3, CLUL1, DRC3, SERPINA11, CACNB2, MMP3, CLCA4, KRT1, ST6GALNAC1, DCT, COL10A1, CSAG3, TRMT9B, ABL2, OASL, TOP2A, PAX6, KCNC4, CXCL12, ECRG4, ELK4, SERPINE1, ENDOU, ABL1, NAIP, HOXC8, PEX5L, ODAM, SFTA2, AGR3, RHOXF1, BIRC3, CKAP5, CDCA3, PMS1, SHE, MMEL1, PLEKHA6, MAOB, PABPC1L2A, TEX14, FOLR1, LAMA3, OBSL1, HSD17B13, TFF1, NR2E3, C6orf62, RYR3, FCRL4, SLC5A1, AFG1L, OR6C6, LRRC2, AQP5, LHX2, DNAAF6, PLAU, IL1RAP, CD300LG, RXFP4, HAS3, ZIC2, VPS13B, SLC1A2, AKR1B15, CST1, CENPQ, TUBB3, FGFR4, CTAG1A, KIFBP, RIPPLY2, IL24, SYNJ1, ENDOV, CYP2J2, SH3BGRL2, L1CAM, CFAP206, B3GNT6, MAGEA6, ITLN1, FAM47A, MELK, ADGRB3, NANOG, ADORA1, TP63, SLC7A10, MICAL3, ARMS2, ZWINT, SAPCD2, UCMA, HS6ST2, NR4A3, C3orf18, CCNB3, CCN4, PLA2G4A, DPP6, DCHS2, LKAAEAR1, AKNAD1, CFAP52, MAPK8IP1, SEMA3G, PGAM5, MAP7D2, CFD, DNMT3B, CEACAM1, SLC7A4, CYP4B1, OR4K15, DEPDC5, KLF17, GALNT16, KCNE1, CHKA, HASPIN, NOS1, SYF2, AZGP1, NPW, GBP5, SLC35G1, PTPRQ, MTCL1, CCL14, SERPINA1, NELL2, PPP1R14C, TSBP1, PRR15, STPG2, CCDC60, AGR2, AFF3, AKR1B10, FAM107A, KDM4B, VILL, APOBEC3B, XK, KRT75, ROR1, MORN3, BICDL2, ARHGEF25, ATF3, CBFA2T2, LAMC2, RSPH10B, PRR4, EGLN3, LYVE1, ERI2, ZNF570, CARD14, C11orf87, PPP1R3C, NXPE4, MS4A8, LYZ, BIRC5, NEK9, MTBP, SLC16A10, ANK2, KMT2C, EFCAB12, SERPINA9, CHEK1, SLC8A2, UFD1, EBF1, ZMYND10, GJB6, CTSG, KRT16, TANK, NETO2, MFAP4, TTC29, RPL39L, SPINK7, ZFP64, ASPRV1, TTK, PSCA, CASP7, MAGEA11, AMPD1, CXXC4, ETV4, MSMB, SOD3, B3GNT5, PTHLH, NUDT10, CNTFR, SLC37A2, STK33, NEIL3, STMND1, LRP12, SPINK8, LRRN2, SLC35G3, CDCA4, LUZP2, RUNX1T1, FAM3D, PIP, RAB26, CDKL4, SMAD9, SCGB1A1, FAM221A, ERICH3, DNAI2, RSPH14, MPL, DPH1, NDUFV3, CNGB1, ORM2, GCNT3, CRISPLD1, AADACL4, DMBT1, UCHL1, PNCK, SCGB3A2, ZNF471, DRD5, PIK3CA, SLC5A12, SLC16A7, CLDN3, RUNDC3B, VWDE, PKP1, KBTBD11, SSC4D, CLDN10, CAPS, PCDHGA3, GFRA1, RORC, GINS2, TNFRSF18, CIMAP3, PLEKHB1, CCDC110, F5, GBX2, LAT2, ZNF626, ATAD2, AMY2A, MAGEA12, DNAH9, SYNGR1, PRDM13, NT5M, NDUFB4, MGAM, CPEB3, JPH3, HEPACAM2, MLLT11, PCDH10, ANKS1B, DEPDC4, DNAI1, PGM5, IMPG1, C5orf46, AMY1A, SNCB, PDCD10, FAM47B, CLXN, ZNF536, PADI1, WDR49, ARVCF, MAP3K19, CABYR, SYT1, CORO2B, DIP2A, WDR38, RGS20, C1orf210, RERGL, DCDC2B, TMEM100, PRAMEF12, EFNB1, CCL28, LRIT2, SORBS2, CHAC2, RBMY1J, CCL1, ARTN, CHST6, SLPI, COL1A1, BEX1, BPIFB2, WDR93, PLAC9, CFAP58, RUNDC3A, LRRCC1, NLRP2, RBMY1E, MAP3K4, PPIL6, SH2D5, KRT17, CCR5, NOX4, CREG2, PDZRN4, ZNF540, PRKAR2B, SPRR2G, FPR3, CACNG6, TESMIN, EVC, BRCA1, RTN4, HORMAD1, CIMIP2C, MMP11, SETD7, NKX3-1, ENTPD8, TPPP3, PURA, ACSM5, ALDH3B1, FAM149A, CGNL1, NHERF4, MYO5A, FBN2, WDR72, SLITRK5, ARHGAP35, CRACR2B, MRI1, NEK2, TUBA4B, SESN3, PON3, CILP, ACKR1, MAP2, SCIN, SPO11, CYP21A2, SFRP1, COL4A6, SNX21, UNCX, CDC45, PDE6A, NTRK2, HINT3, NBEA, GP9, BAG5, RNASE4, TCEAL2, HELLS, PCDH20, CA10, MMRN1, CFAP144, MUC21, GRAMD1C, APOD, IFNK, HSPB6, KANK3, RASEF, UBE2C, GABRP, ZNF610, CHST11, ELAVL2, PLCD4, KHDRBS3, SPP1, FUT6, SP5, LTF, S100A7A, LEPR, ADH1C, CD274, CDSN, EID3, ITGA6, MAGEA9B, MAP1LC3B2, ARHGAP11A, LRRC73, AMH, MYO1A, NACC2, RCAN2, ARHGAP28, WFDC12, DSC1, CXCL17, DLGAP5, KCNIP3, KIF3C, MFAP2, DNAAF11, COL9A1, TXLNG, SMIM21, PAGE2, PSPH, H2BC18, ERICH5, EPYC, NFS1, BOD1L1, DRC10, GIPC2, PGCKA1, CYP4X1, EGFR, BEND2, DST, MMP9, CDHR4, IL19, APOL1, FBXO15, PPM1L, GPRC5D, FST, SERPINB11, SLC25A15, SEMA4B, KEL, ACADL, PCLAF, FGD6, SHISA9, TMEM200C, TPX2, SCARA5, DIAPH3, MB, PLXNA4, GOLGA7B, C6orf58, KHDC1L, CFAP91, CENPA, HSFY2, CFAP99, SPDEF, BNC1, CDC6, BCKDHB, SLC28A1, NR3C2, HOXB7, HS3ST6, AMY1B, RASL11B, RBFOX1, ENTREP1, KRT6B, ACOX1, APOL4, NMS, CRISP2, NKD1, PRSS27, PRR16, ABCA8, RNF19A, TSPAN10, SOST, DLX5, VSNL1, CD5L, SPRR4, POLR2M, CLDN18, ZG16B, PCDH19, GPIHBP1, H1-4, CFAP95, STC2, CDC42EP5, SLC44A3, EFCAB6, LRRC26, VIT, ANKRD20A1, C19orf12, CELA2A, ADH4, IQCN, CXorf49B, OR10H3, IGFL2, MSI2, PTGDS, PPP2R2B, DDX52, SEMG2, FAM177B, ZFTA, TM4SF19, CYP19A1, PHLDB2, FOXE3, RSPH1, MDK, GGT6, DAZ2, ST6GALNAC5, C6orf15, MLXIP, TMPRSS2, PRSS1, MT3, ICA1, MAGEA1, HOXC9, UBE2V1, FAM184A, UHRF1, TMEM184A, PNMA8B, TERF1, GOLT1A, SMARCD3, ADH1B, FAM3B, ZC3H12B, MS4A1, GCK, TCP11L2, CDKN3, SLC15A2, LRSAM1, CFAP126, LILRA5, AKAP19, SELENBP1, C20orf144, CCL21, PTPRN2, OR2B3, ZBBX, TEX55, KCNRG, SCN3B, PRR15L, CRACDL, CSF2, DNAH6, SPINK6, NOTCH2, PRAME, HGD, MAB21L2, FNDC1, SLIT3, YJEFN3, RADIL, EDA, PRR11, PSMC3IP, CGB8, CFAP77, C18orf54, ARL9, SLC7A11, GAGE12I, GPAT2, SCN2A, HOXD1, CYP39A1, MAMDC2, RRM2, CHL1, FOXJ1, XPNPEP2, PRB2, UBQLNL, PRB3, PLEC, TEDC2, TFF3, TTC21A, CLEC12A, LMOD1, TCTN2, APOC1, STS, ZBTB16, VNN2, OR8D1, MACROD2, ADGRF1, SPPL2C, ERVMER34-1, ITGAX, MATN3, ERN2, C9orf152, GPR22, ARFGEF3, TRIM49C, CLEC3B, TPH2, SPACA4, MASP1, PIGR, KRTAP12-4, PACRG, MBNL1, GAGE12G, CH25H, GNPDA2, TSPAN18, RSPH9, OSCP1, SPIN2B, HOXC6, ISG15, CATIP, OR4S2, FRZB, FGF19, AURKB, LIN7A, LGI1, ESM1, GATM, FAM229B, CDC25C, ADAM28, MYO19, FAM89A, DEFB103A, TESC, HIPK1, GOLM1, LAIR2, FANCI, CHST4, TCEAL7, ZNF182, FRYL, RFC3, NRG1, OXGR1, IL22, WFDC10B, FHIT, GPR25, GSTA1, SPMIP6, PMP22, PPP1R1A, CFAP251, CNTN1, SNTN, ATP6V0A4, ZCCHC18, LPO, TK1, OR6A2, PRAMEF20, KIF13A, DYNLT5, MUC1, RSPO1, MTNR1A, DEPTOR, PRKCB, IL1RN, SLC11A1, RNF217, OR6S1, LAMP3, PI16, HMGCS2, SLC52A1, TNFRSF12A, PDE1A, GIMAP1, ISL1, ALDH1L1, SEMA6D, ILK, DCX, FAIM2, OIP5, KCNG3, RNF14, VCL, PTGER3, PZP, PML, SPAG1, KPNA7, DBF4B, SCG5, CCL17, PSG9, CRYM, CTSV, C7, PREX2, CBX2, KLK7, CCL18, PRKACB, NKAIN2, GDPD3, KRT4, YPEL4, AMTN, TNC, NUF2, TRIM7, F2RL2, TMC5, PRELID3A, SPAG8, ASCL1, RBL1, CEP55, ADH1A, HBM, SPATA17, DPT, MMP1, NLRP7, ZNF662, PLPPR1, KERA, KCNA2, KRT14, RAD51B, C11orf16, MMP12, CHST9, ZNF354C, HOXC13, VIP, DGKZ, CXCL10, HAS2, HOXD10, CAPN9, LAMB3, RLN3, ADGRG2, CHRFAM7A, MAGEA4, NCALD
Column: Table_2.xlsx-Sheet1-mRNAs_in_GSE51985
Caption: Click here for additional data file

Genes (768): FCER1A, MSMB, TRPM2, NSUN7, C1QTNF3, CXCL5, PRKAA2, IL17D, SCNN1A, S100A7, WDR76, CENPA, LY6K, NETO2, CDO1, ADH4, TFF1, CDC6, IFIT1, DNAH17, NR3C2, CFHR3, FAM174B, CREG2, KRT16, PLP1, HOXC13, IL1R2, LRRC15, MAL, POTEC, ZNF829, SCN7A, GNB5, LIPG, CDH22, EDN3, PLAU, TMPRSS11B, CHST9, E2F1, ACOX2, SFTA2, ATP12A, CEACAM7, ART4, EPS8L1, XKR4, PRR4, CYTL1, OGN, SSC5D, CCL28, ISG15, ENAH, ECRG4, AIF1L, SERPINI2, SOST, CH25H, CXCL10, BUB1, TRMT9B, KLHDC8A, RAD54L, MUCL3, DEPTOR, MOGAT1, SMPX, NKX3-1, MSX2, ERVMER34-1, BIRC5, CEACAM5, TP53TG3, GFAP, HOXB7, TSPAN12, RSAD2, MYO1B, GJB1, SOD3, TMEM238L, CYP3A4, DES, CEACAM1, SLPI, LIPH, AOX1, PGCKA1, BMP8A, FOXL2, ADH1C, B3GNT6, USP54, C6orf58, MAMDC2, PPP1R14C, ALPK2, KIF26B, DEPDC1B, PRB2, CCL14, SEMA3E, APOD, OASL, SPNS2, ENTREP1, PTN, MIA, PDE6A, TGM2, MUC5B, PPP1R3C, SH2D1B, CCL7, DLG2, DEPDC1, GINS1, FANCA, CLUL1, RGS4, SLC27A6, LCE3B, HPGD, VSX1, XCL1, KRT4, FAXDC2, LAMB4, SMR3B, CSF2, KLF15, C1QTNF7, SLC44A4, POTEE, KIF4A, CXCL17, WDR72, C15orf62, VIT, IGF2BP1, SLC10A4, PLPP4, TNFRSF10B, LEMD1, SPDEF, AURKB, AGR2, CXCL11, GABRP, SPINK5, ADH1A, GDF10, IFI6, CHRDL1, SORBS2, CEACAM6, EN1, STC2, CYP2J2, ABCA8, NRG1, ALKAL2, PRELP, MMP11, TSBP1, MEDAG, CA9, ADAM23, LTF, DLK1, KRABD1, NPW, NOCT, RGS20, MCM10, CA3, FPR2, MYH11, FAM3B, PDZRN3, OXGR1, CHEK1, SLC5A8, SLIT3, MUC1, HASPIN, PLK1, HROB, BPIFB6, PADI1, CSAG1, EIF5A2, CAPN6, ZG16B, HOXA10, RASL11B, NDNF, PPARGC1A, RNF183, HOXC9, SEC14L4, POTED, ZFR2, KIF2C, CXCL8, RGN, FUT6, TMEM100, LONRF2, ADGRG2, FGF10, SPRR4, PLEKHS1, ENPP3, FAM89A, FUT7, H2AC16, SELENBP1, CYP3A5, FAM107A, FABP6, PAK3, GP2, KRT6B, PMP2, HMGCS2, CYP4Z1, TMPRSS2, CDC45, NME5, MAGEA2B, PTGIS, CILP, MSC, UGT2B7, FXYD1, CYP27B1, SCGB1D2, ECT2, FMO2, GINS4, CLDN10, SCGB3A2, FUT3, LPO, ASPA, RSPO1, CEP126, TOX3, MAB21L2, GTSF1, GPNMB, PROM1, TMC7, CHRNA5, AR, RARRES1, TUBB3, SYT1, TNXB, NLRP7, PLA2G2A, GDA, NUCB2, CDCA2, CRCT1, SKA1, MMP13, GNA14, ARHGAP6, DEFB4A, LEPR, TM4SF19, ONECUT2, MMP12, ATP8B3, FYB2, CCL11, PDZRN4, TREM2, FRMD1, S100P, FOSL1, LDLRAD1, CFAP91, APOBEC3A, EHF, CAPN8, PDPN, ZNF285, PRSS36, PEBP4, CYP3A7, MAB21L4, GALNT12, ROPN1, KIF18A, IL20, C16orf89, TMEM178A, SPOCD1, PDK4, MEOX2, NPY1R, FAM3D, NAAA, IGFBP5, DLX4, GALNT5, XRCC2, SCNN1B, PSCA, HSD17B6, ADGRB3, MGP, ACADL, SCEL, LHX2, PLAUR, MMP3, ZNF415, ZNF471, MYOT, KRT1, IL33, CSF3, KIF3C, SNTG2, ARMC2, ITM2A, LCN2, CDCA5, ABL2, B4GALT2, PRB3, NOSTRIN, SH3BGRL2, PPP1R1B, GREM2, SMPD3, MAGEA6, ASPRV1, BLACAT1, NEK2, PLCXD3, APOC1, FAM221A, NEXMIF, LYZ, CRTAC1, TMEFF1, POPDC3, MFSD6L, CHL1, PRSS27, RRAGD, ATP6V0A4, ADTRP, PTPRN2, PRB1, HMGA2, IGFL2, EYA2, RSPO3, SFRP1, CIMAP1C, WFDC5, SPP1, KCNB1, WHRN, DMBT1, GAL, LYPD1, GUCA2B, LMF1, LCE3D, TNFAIP3, CAVIN2, MMP1, LOXL2, TSPAN8, HTR1E, SERPINB11, SP5, KHDC1, CAB39L, ANGPTL7, RAB3B, FGD6, MYOC, ZNF135, ACKR1, EPHA10, MAGEA4, POTEM, HOXD11, RGS22, MFAP4, SLURP1, RAD51, AZGP1, PLA2G7, PAIP2B, USB1, PRAME, ADRA2A, HSPB3, FRZB, DCLK1, KLHDC7B, EBF1, BICD1, IGF1, MUC20, MAMSTR, SCGB3A1, ESRRG, TRIP13, IL11, CKMT2, CNTNAP2, KAT2B, IRAG2, TCN1, SCN2B, CDH24, RBL1, CLEC3B, HP, CD274, TREM1, WFDC2, FBN2, TENM2, SLC52A1, RELN, PLAC1, JCHAIN, HLF, CFD, GSTA1, TRIM15, S100A1, NXPH4, CDC25C, CHST6, POTEB3, IL24, SLC6A2, SHOX2, ADAM12, VSIG2, RECK, CCN5, AIM2, KIF14, SCGB2A1, SPATA6, NRG2, FOXM1, PTGS2, SNX10, GGTA1, IL27, CLEC4M, COL1A1, TNFRSF9, KLK11, GDPD2, GNG7, CLEC12B, KRT222, FOXA1, CAPN14, CTHRC1, CFH, SHISA6, BST2, LYVE1, MYO5C, CRYM, CTTNBP2, MATN1, GALNT16, TDO2, C1QTNF12, BCAT1, PHYHIP, EXO1, MAPK12, FUT5, AMOT, PLAC8, FGF7, FSCN1, GPX3, PIP, APOBEC3B, IFI27, SLCO1A2, CFAP251, MNX1, GJB7, SORCS1, TRNP1, ELF5, TFAP2B, ERBB4, KLK12, MUC7, SERPINE1, SCRG1, ST6GALNAC1, TF, KCNJ16, JAM2, SFRP2, IGSF10, NELL2, GJC3, C7, PI16, PNPLA3, MAGEA12, TFF3, PIGR, MANSC1, ANKRD35, FADS1, GAST, CYP2B6, AQP3, LGI1, SLC44A3, TMC5, ZIC5, CKAP2L, CFTR, FEZ1, AQP5, MAGEA9, ROPN1B, RNASE4, DLX1, MB, BTC, LCE2B, GPRIN1, MACC1, AKAP12, CHST2, MLF1, SOX10, LAMA3, TMPRSS5, SHISA3, ADGRF1, FCGBP, MAPT, TEDC2, DYNLRB2, AMPD1, STATH, AUNIP, SPAG8, IKZF2, LMO3, STAT5B, C12orf75, KRT17, IL36G, RBM20, RAG1, SCGB1A1, PDE1A, CP, ADARB2, SRD5A2, CYP4B1, DSC1, ATP1A2, PRB4, BPIFB1, PPP4R4, NDRG2, MYZAP, RSPH1, HOXB9, SPEF2, NDC80, KRT14, CD177, CYP2F1, AFAP1L2, GULP1, SCN8A, SLC4A4, CDH19, BPIFB2, SNX31, P3H2, SCGB1D1, CTSG, TRABD2B, AHRR, CDSN, IL36RN, NUDT11, CLCA4, OMD, STRIP2, FOLR1, NME9, GCNT3, PTHLH, RORC, MELK, DNALI1, TMEM132C, NBEA, ZNF695, IL1A, CCN4, DHRS2, DLX3, COL11A1, ORC1, DLL3, AGR3, MPP4, HOXC10, BICDL2, GJA3, TNC, OGDHL, TIMP4, PCSK9, CRISP2, LCE3A, IL1B, TMEM158, SYTL5, UPK3B, SCIN, CEP55, ANGPTL1, ALDH1L1, VSIG10L, GNGT1, EMCN, SNX5, ADGRD1, KBTBD11, NTRK3, PNCK, ZNF682, CGNL1, ASXL3, MYRIP, SLITRK4, SLC47A2, SLIT2, MUCL1, COL4A6, MCM2, MLPH, CXCL12, MMP9, SYTL4, METTL21A, SPRR2G, NRIP3, S100A7A, PLEKHA6, IGF2BP2, SNED1, ABCA6, TMEM213, ADGRE1, PLEKHB1, ESYT3, SLITRK5, WDHD1, ZSCAN18, ABI3BP, SYT8, CYP4X1, CACNB4, GPR19, NXPE2, C16orf78, NEFL, TTYH1, ACP3, COL10A1, LAMC2, ERICH2, PAX9, KRT13, SRPX, CHRNA7, PODN, PTGDS, PGAM5, LRRC31, TPX2, ABCA9, CRNN, KLHL41, WFDC12, CLSPN, RAD51AP1, CCL23, DEFB103B, DBF4B, HCAR1, SCARA5, DDIT4L, KREMEN2, KLK5, FAM47E, POTEG, ALOX12B, TTC9, ANG, TCHH, SHCBP1, TNFRSF12A, PPP1R9A, MAGEA1, PRR15L, PZP, ZNF114, BCAS1, NEMP1, CCL3, F13A1, HOXC8, F10, SOX11, RASGEF1A, MMRN1, GINS3, OSM, KRTDAP, CYP2C9, ARSI, MS4A8, RIC3, DLX2, PEG3, FAM221B, UPK1A, INHBA, IFIT3, MFAP2, TK1, EYA1, CRISP3, PRUNE2, MUC16, DAGLA, P2RY14, HOXD10, ANLN, ADH7
Column: Table_2.xlsx-Sheet1-mRNAs_in_GSE59102
Caption: Click here for additional data file

Genes (280): STC2, SYT8, PGCKA1, FAM221A, ZNF471, MFAP2, AQP5, IGFL2, SLIT3, PDZRN4, RASL11B, COL10A1, ALDH1L1, CTHRC1, EBF1, BPIFB2, NRG1, AZGP1, ANGPTL7, CHST9, BCAS1, TMEM100, NBEA, SORBS2, TM4SF19, HASPIN, ROPN1B, GABRP, SPDEF, B3GNT6, TMC5, ADH1A, PSCA, RBL1, TMEM178A, FAM89A, HOXD11, SOST, MAGEA4, MMRN1, CENPA, PTGDS, PGAM5, DLG2, FAM174B, ASPRV1, C6orf58, FUT6, BICDL2, FOLR1, CCL28, LTF, MS4A8, CCN4, CRYM, NXPE2, PI16, SPRR2G, CFD, FGD6, MUC1, PPP1R14C, ENTREP1, ACKR1, RBM20, CEP55, ACADL, SCGB1A1, RNF183, VIT, S100A7A, SFTA2, APOD, MAPK12, PZP, SLC47A2, KRT16, SPAG8, SCIN, CDCA5, OASL, PDE6A, TTYH1, LPO, ADH4, SP5, PRB1, MAMDC2, CYP4B1, SPRR4, NEK2, TNFRSF12A, IL24, CXCL10, HOXC13, SCGB3A2, CRISP2, MLPH, PRR4, SH3BGRL2, AGR2, KBTBD11, FRZB, CYP2J2, MUC7, TK1, SERPINE1, ABL2, DNALI1, CHL1, MCM2, MELK, PTHLH, MMP3, TMPRSS5, MMP1, KRT4, LYVE1, MAB21L2, KRT14, SYT1, CXCL12, LGI1, CEACAM1, CDO1, GAL, KRT6B, KRT1, SFRP1, DEPTOR, GALNT16, ST6GALNAC1, TPX2, MAGEA6, SLC44A3, PRR15L, MAGEA12, CFAP251, CILP, ADGRB3, ZG16B, TDO2, WFDC12, CYP4X1, CDC25C, WDR72, LEPR, RELN, SERPINB11, DMBT1, LHX2, KLK5, TNC, CLDN10, TFF3, SCARA5, PLEKHA6, FAM107A, COL1A1, BIRC5, NPW, NKX3-1, KRTDAP, PPP1R3C, ADGRF1, GSTA1, SLITRK5, MFAP4, MAGEA1, PRAME, ISG15, GNG7, CLUL1, CLEC3B, ECRG4, SPP1, ADH1C, AGR3, ADGRG2, GCNT3, SPOCD1, MSMB, ABCA8, AMPD1, CCL14, MAPT, PPP1R1B, NELL2, CHST6, ERVMER34-1, OGN, MFSD6L, STATH, CHEK1, ATP6V0A4, CLCA4, KIF3C, PRB3, FOXM1, FAM3B, DSC1, HOXC8, CFAP91, COL4A6, TRMT9B, CRTAC1, PIP, PRB2, CP, CKAP2L, ADAM23, LYZ, NR3C2, TFF1, TCN1, PTPRN2, SOD3, CYP2F1, SLC52A1, AURKB, HOXC9, SELENBP1, APOC1, PDK4, GP2, TEDC2, CH25H, TSPAN8, CGNL1, CREG2, MMP11, HMGCS2, MB, PLAU, RNASE4, PRB4, TMPRSS2, CCL23, LAMC2, PRSS27, HOXD10, RORC, LAMA3, PIGR, MMP9, RSPO1, TSBP1, C7, MMP12, FBN2, FAM3D, PDE1A, CSF2, PLEKHB1, DBF4B, PLA2G7, TF, ACOX2, CDSN, CDC45, APOBEC3B, CDC6, CTSG, PNCK, NOSTRIN, CD274, SLPI, KRT17, NETO2, VSIG2, PADI1, CXCL17, RGS22, TUBB3, HOXB7, NLRP7, TMEM158, RGS20, RSPH1, OXGR1
Column: Table_2.xlsx-Sheet1-283_overlapping_mRNAs
Caption: Click here for additional data file

Paper: PMC7931772
